Gene lists read by software from the paper's tables and supplementary files (Rummagene). Names were converted to human gene symbols, whatever the organism studied; row order is not kept.

Genes (1572): AAMDC, AASDHPPT, ABCA4, ABCB5, ABCD3, ABCE1, ABCG1, ABHD11, ABHD18, ABL2, ABRACL, ABRAXAS1, ACAP2, ACBD3, ACOX1, ACP1, ACRBP, ACSM3, ACVR2A, ADAM17, ADAM19, ADAM32, ADAMTS15, ADAMTS17, ADAMTS18, ADGRA3, ADGRL3, ADK, AEBP2, AFF2, AFF4, AFG1L, AGA, AHCTF1, AHI1, AK6, AKT3, ALCAM, ALG14, ALG5, ALG6, ALK, ALKBH6, ALKBH7, AMN, AMOTL1, AMPH, ANAPC10, ANAPC11, ANAPC13, ANK1, ANKRD13A, ANKRD13C, ANKRD28, ANKRD44, ANKRD49, ANLN, ANO10, ANO4, AOPEP, AP1S3, AP2S1, AP4E1, AP5M1, APAF1, APBB1IP, APOM, APPL1, ARAP2, ARB2A, ARHGAP18, ARHGAP29, ARL15, ARL2, ARL3, ARL5B, ARMH4, ARPC5, ARPC5L, ARRDC3, ASAP1, ASB3, ASCC3, ASDURF, ASH1L, ATAD2, ATAD2B, ATF6, ATG10, ATG14, ATM, ATOSA, ATP11B, ATP13A3, ATP1A1, ATP23, ATP2B1, ATP5F1C, ATP5IF1, ATP5MC2, ATP5MC3, ATP5ME, ATP5MK, ATP5PD, ATP5PF, ATP5PO, ATP6V0A1, ATP6V0B, ATP6V0E1, ATP6V1F, ATP6V1G1, ATP8B4, ATR, ATRAID, ATRNL1, ATXN1, ATXN7, ATXN7L3B, AUH, AURKA, AURKB, AVL9, BABAM2, BACH2, BAG4, BBLN, BBOF1, BCAP29, BCAS2, BCL10, BCL11A, BCL2, BCL2L11, BCL7C, BCO2, BDH2, BEX4, BHLHE40, BIRC2, BLTP3A, BLTP3B, BMX, BNIP2, BORCS7, BPTF, BRAF, BRD10, BRI3, BRWD3, BTAF1, BTBD8, BTD, BTF3L4, BTG1, BTG3, BUB3, BUD23, C11orf71, C12orf57, C15orf61, C17orf75, C18orf21, C18orf32, C1D, C1orf105, C1orf122, C1orf52, C1orf53, C1orf54, C2orf69, C2orf76, C3orf62, C4orf33, C5orf24, CA11, CABLES1, CACNA2D4, CADPS2, CALM2, CALR3, CALU, CAMK1D, CAMK2D, CAMK4, CAMKK2, CAMKMT, CAPN13, CARD14, CARD19, CARD9, CARF, CARHSP1, CASD1, CASQ1, CBLB, CBR4, CBX5, CCDC112, CCDC12, CCDC146, CCDC167, CCDC171, CCDC174, CCDC18, CCDC34, CCDC40, CCDC59, CCDC88A, CCNA2, CCNB2, CCNK, CCT6B, CD2AP, CD3G, CD52, CD63, CD80, CDC14B, CDC20, CDC26, CDC40, CDC50A, CDCA3, CDCA5, CDH12, CDH5, CDK1, CDK14, CDK17, CDK19, CDK6, CDKN1A, CDKN2C, CDKN3, CEBPZ, CEBPZOS, CENPA, CENPI, CENPM, CENPN, CENPS, CENPW, CEP112, CEP162, CEP41, CEP57, CEP63, CERS1, CERS6, CETN2, CETN3, CFAP36, CFAP70, CFAP91, CFAP99, CFDP1, CHCHD1, CHD1, CHD9, CHKA, CHMP4B, CHRAC1, CHST15, CIAO2B, CIBAR1, CIMIP2A, CIRBP, CIRSR, CKAP2, CKLF, CKS1B, CKS2, CLASP2, CLCN3, CLCN5, CLDN3, CLDN4, CLDN7, CLDND2, CLOCK, CLSPN, CLTC, CLYBL, CMC1, CMC2, CMC4, CNIH4, CNOT4, CNOT6L, CNPY2, COA1, COA5, COCH, COL19A1, COL25A1, COL4A1, COL4A3, COL4A6, COLEC12, COMMD1, COMMD3, COQ10B, COQ3, COX14, COX18, COX20, COX5A, COX6B1, COX6B2, COX7A2L, COX8A, COXFA4, CP, CPD, CPEB2, CPEB4, CPNE3, CPPED1, CPS1, CPSF6, CRAMP1, CREB1, CREBRF, CREM, CRLF3, CRTC3, CRYBB1, CRYBG2, CSKMT, CSNK1A1, CSNK1G1, CSNK1G3, CSRNP3, CST3, CSTB, CSTF3, CSTPP1, CUL3, CUTA, CUX1, CWC15, CWC25, CWC27, CXCL1, CXCR4, CYBA, CYCS, CYP20A1, CYP2R1, CYSTM1, CYTH1, CZIB, DAB2IP, DAPP1, DBF4, DBI, DBP, DCAF6, DCBLD1, DCDC2B, DCLK2, DCLRE1C, DCTN3, DCTN4, DCTPP1, DDR2, DDX18, DDX21, DDX3X, DDX46, DEGS1, DENND4A, DENND4C, DESI2, DEUP1, DHFR, DHRS12, DHTKD1, DHX36, DIAPH2, DIAPH3, DIP2B, DIPK1A, DIPK2A, DKKL1, DLG1, DLG2, DLG4, DLGAP5, DLL3, DMAC1, DMTF1, DNAH14, DNAI7, DNAJB14, DNAJB9, DNAJC1, DNAJC10, DNAJC18, DNAJC19, DNAJC2, DNAJC24, DNAJC27, DNAJC4, DNAJC9, DNPH1, DOCK11, DOCK3, DOCK7, DPM1, DPM3, DPP8, DPY19L1, DPY19L4, DPYSL3, DTHD1, DTWD1, DUSP11, DUSP3, DUSP4, DUSP5, DYNC1I1, DYNC1I2, DYNC1LI2, DYNLRB1, DYNLRB2, DYNLT1, DYNLT3, E2F8, EBF1, EDEM1, EDEM3, EDF1, EFCAB3, EFEMP1, EHBP1, EIF1AX, EIF1B, EIF3E, EIF3J, EIF3K, EIF3M, EIF4A1, EIF5B, ELF2, ELOVL5, ELP4, EMC6, ENOX2, ENTPD4, ENY2, EPAS1, EPB41L4B, EPB41L5, EPC1, EPC2, EPGN, EPHB1, ERCC8, EREG, ERO1B, ESCO1, ESCO2, ESF1, ESRRB, ESYT2, ETFA, ETV2, EVI5, EXD1, EXOC4, EXOC5, EXOC6, EXOSC8, EZH2, FABP3, FAM133B, FAM135A, FAM13B, FAM162A, FAM174A, FAM174C, FAM177A1, FAM204A, FAM227B, FAM229B, FAM241A, FAM241B, FAM53B, FAM76B, FAM91A1, FANCL, FAT3, FAU, FBXL12, FBXL13, FBXL20, FBXL4, FBXO11, FBXO28, FBXO33, FBXO36, FBXO4, FBXO8, FDX1, FGFR2, FHIT, FLT1, FMC1, FMNL2, FNBP1, FNIP1, FOSB, FOSL2, FOXO3, FOXP1, FRA10AC1, FRY, FRYL, FTH1, FUT8, FXYD1, FXYD7, FYRD1, G2E3, GABARAP, GABARAPL2, GADD45A, GALNT7, GARRE1, GAST, GBE1, GCNT4, GEM, GFPT1, GGACT, GGH, GGNBP2, GIN1, GINS3, GKAP1, GLCCI1, GLRA2, GLRX, GLRX2, GLRX3, GMDS, GMFB, GMFG, GNAS, GNG2, GNG5, GOSR1, GPATCH2, GPBP1, GPBP1L1, GPD2, GPM6B, GPR137B, GPR161, GPT, GPX4, GRB2, GRPEL2, GSE1, GSK3B, GTF2A1, GTF2A2, GTF2F2, GTF2H5, GTF3C3, GULP1, H1-2, H1-4, H2AC20, H2AC21, H2AC7, H2AJ, H2AX, H2AZ1, H2AZ2, H2BC21, H3-3A, H3C12, HACD1, HAPSTR1, HAS3, HBEGF, HCFC2, HCST, HDAC9, HDDC2, HDDC3, HEATR5A, HEBP1, HECA, HELLS, HERC4, HERPUD1, HES1, HHIPL1, HIGD2A, HINT2, HIVEP2, HMCN2, HMGB1, HMGN3, HMGN5, HMGXB4, HMMR, HNF1B, HNRNPDL, HNRNPH3, HNRNPK, HSCB, HSF2BP, HSPE1, HTR6, HYPK, IAH1, ID2, ID3, IDNK, IER3, IFT20, IFT25, IFT27, IFT43, IGFBP2, IGFBP7, IL1RAP, IL6ST, ILRUN, IMMP1L, IMMP2L, ING3, INO80C, INPP5D, INPP5F, INSL3, INSR, IPMK, IPO11, IQSEC1, IRAK3, IRAK4, IRS2, ISCA1, ISCU, ITCH, ITFG1, ITGA1, ITGA2, ITGA5, ITGAE, ITGB1, ITGB1BP1, ITGB3BP, ITGB5, ITK, JADE3, JAZF1, JCHAIN, JMJD1C, JPT1, KANSL1L, KATNA1, KBTBD3, KCND2, KCNK10, KHDC4, KIAA0825, KIAA0930, KIAA1143, KIAA1328, KICS2, KIF23, KIF2A, KLC3, KLF12, KLF13, KLF2, KLHL15, KMT2E, KRR1, KRT10, KRTCAP2, KTN1, KYAT3, L3HYPDH, LACTB, LAMTOR2, LAMTOR4, LARP1, LARP1B, LATS1, LCLAT1, LCORL, LEKR1, LGALS1, LLPH, LMBR1, LOXL3, LRBA, LRCH1, LRCH3, LRP2BP, LRRC39, LSM1, LSM5, LSM7, LSM8, LUZP2, LY86, LY96, LYAR, LYRM1, LYRM7, LYSMD3, M6PR, MACO1, MAD2L1, MAGI3, MAGOH, MAML1, MAML3, MAN1A1, MAN2A1, MANBA, MANEA, MANEAL, MAP1LC3B, MAP3K15, MAP3K2, MAP3K5, MAP4K4, MAPK1IP1L, MARCHF6, MBD2, MBD5, MBOAT1, MBTPS2, MCEE, MCF2L2, MCOLN3, MCTS1, MCU, MCUR1, MDFIC, MED13, MED13L, MED28, MED29, MED30, MED31, MEF2A, MEF2C, MEGF9, METTL15, METTL21A, METTL5, METTL9, MFAP3, MGAT5, MGLL, MGST2, MGST3, MICOS10, MICOS13, MIER1, MIOX, MISO1, MIX23, MKKS, MKNK2, MLLT10, MLN, MMAA, MMS22L, MNAT1, MND1, MNT, MOB1B, MOCS2, MORF4L1, MORN3, MOSMO, MOSPD3, MPC1, MPC2, MPHOSPH6, MPHOSPH8, MROH9, MRPL11, MRPL18, MRPL22, MRPL3, MRPL30, MRPL33, MRPL35, MRPL39, MRPL41, MRPL42, MRPL50, MRPL52, MRPL53, MRPL54, MRPL55, MRPS14, MRPS16, MRPS18C, MRPS21, MRPS23, MRPS28, MRTFB, MS4A5, MTDH, MTERF3, MTFR1, MTMR8, MTMR9, MTPN, MTRF1L, MTX2, MXD1, MXI1, MYL6, MYO19, MYO1D, MYO1E, MYO9A, MYRF, MYSM1, MZB1, MZT2B, NAA20, NAE1, NAF1, NAV3, NBEA, NBEAL1, NCAPG, NCAPH, NCK1, NCOA6, NCOA7, NCR3, NDEL1, NDST3, NDUFA11, NDUFA12, NDUFA13, NDUFA2, NDUFA5, NDUFA6, NDUFA7, NDUFA8, NDUFAB1, NDUFB10, NDUFB2, NDUFB3, NDUFB4, NDUFB5, NDUFB6, NDUFB7, NDUFB9, NDUFC2, NDUFS4, NDUFS5, NDUFS6, NDUFV2, NEDD8, NEK1, NELFA, NET1, NEXN, NFAT5, NFIB, NFKBID, NFU1, NHSL2, NICOL1, NINJ2, NKAPD1, NME1, NME2, NME3, NME7, NME9, NNT, NOB1, NOL7, NOP10, NOP16, NPL, NR1D2, NR3C1, NR4A2, NR6A1, NRG2, NSMCE2, NT5M, NTAN1, NTNG1, NUBPL, NUCKS1, NUF2, NUFIP1, NUP42, NUP58, NUPR2, NXPH4, NYAP2, OAZ1, OBSL1, OGDH, OGFRL1, OIP5, OPHN1, ORMDL2, OSBPL1A, OSBPL8, OSER1, OST4, OTUD6B, OXCT1, OXR1, PACS1, PACSIN1, PAIP2, PALS1, PAN3, PANK2, PARD3, PARPBP, PATJ, PAX2, PBX3, PCBD2, PCGF1, PCNA, PCNX1, PDAP1, PDCD10, PDCD5, PDE4B, PDE7A, PEBP4, PER1, PET100, PEX5L, PFDN1, PFDN2, PFDN5, PGLS, PHACTR1, PHAX, PHF20, PHF5A, PHLPP1, PHOSPHO2, PHTF2, PICALM, PIGF, PIGP, PIGX, PIK3C2A, PIK3C3, PIK3CA, PIK3IP1, PIN4, PIR, PJA2, PKD1L3, PKN2, PLAU, PLCG2, PLCH1, PLCXD2, PLEKHA2, PLEKHB1, PLK4, PLPP1, PLPPR3, PLTP, PLXNB1, PMAIP1, PMCH, PNKD, PNPLA4, PNPLA8, POLB, POLI, POLR1D, POLR2F, POLR2G, POLR2H, POLR2I, POLR2K, POLR2L, POU2F1, PPIH, PPM1J, PPM1L, PPM1N, PPP1CC, PPP1R35, PPP1R36, PPP2R3A, PPP2R5A, PPP3CA, PPTC7, PRDM10, PRDM2, PRDX4, PRELID3B, PREX2, PRKAA1, PRKAA2, PRKCE, PRKCH, PRKD3, PRKG1, PRXL2C, PSENEN, PSMB1, PSMB3, PSMD6, PSMG2, PSTK, PTBP2, PTGER1, PTK7, PTPN13, PTRH2, PTRHD1, PTS, PXK, QSER1, R3HDM1, RAB28, RAB2A, RAB31, RAB3C, RAB6A, RABAC1, RABGGTB, RACK1, RAD51B, RALGAPA1, RALGAPB, RALGPS2, RAMAC, RAN, RAP1GAP2, RARS2, RASA1, RASGRP1, RB1, RBM18, RBM26, RBM27, RBM3, RBM8A, RBX1, RC3H1, RCBTB1, RCOR1, RCOR3, RECQL, REEP3, REL, RELCH, RELN, RENBP, REPS2, REV3L, REX1BD, RFC4, RFX1, RFX3, RFX4, RFX7, RGCC, RHBDD3, RHEB, RICTOR, RIF1, RIOK3, RLF, RNASEK, RNF111, RNF180, RNF181, RNF19A, RNF2, RNF32, RNF7, RNGTT, RNLS, ROBO2, ROMO1, RP9, RPAIN, RPL11, RPL12, RPL13, RPL14, RPL17, RPL18, RPL18A, RPL22, RPL24, RPL26, RPL26L1, RPL27A, RPL28, RPL29, RPL31, RPL32, RPL35, RPL36, RPL36A, RPL36AL, RPL37, RPL38, RPL7A, RPL9, RPLP1, RPS11, RPS12, RPS16, RPS18, RPS19, RPS20, RPS21, RPS25, RPS27A, RPS4X, RPS5, RPS6, RPS8, RRAGB, RRAGC, RRM2B, RSBN1, RSRC1, RSU1, RTF1, RTN4IP1, RTRAF, RUNX1, RWDD3, RWDD4, RXRA, RYBP, RYR1, S100A10, S100A11, SAMD4A, SAMSN1, SAMTOR, SAP18, SAP30, SAP30L, SARNP, SASS6, SAT1, SBF2, SCAF4, SCAND1, SCAPER, SDF2, SDHAF3, SDK1, SEC62, SELENOM, SELENOW, SENP2, SENP6, SERINC2, SERP1, SERPINB9, SERPINE3, SESN1, SESN3, SF3B5, SF3B6, SFXN1, SGK1, SGK3, SGPL1, SGSH, SH3BGRL3, SH3KBP1, SH3RF1, SHC4, SHISAL2B, SHOC2, SIRT1, SIVA1, SLC16A11, SLC19A2, SLC23A1, SLC24A2, SLC24A3, SLC24A4, SLC24A5, SLC25A15, SLC25A3, SLC26A7, SLC2A13, SLC2A3, SLC2A5, SLC30A6, SLC35D1, SLC35D4, SLC35E1, SLC35G1, SLC36A1, SLC38A1, SLC39A10, SLC3A1, SLC44A1, SLC46A1, SLC49A4, SLC4A7, SLC5A1, SLC5A10, SLC9A1, SLC9A9, SLF1, SLF2, SLIRP, SLIT1, SLTM, SMAD2, SMAD5, SMAD7, SMARCAD1, SMC2, SMC4, SMC6, SMDT1, SMIM26, SMIM8, SMNDC1, SMYD3, SNRK, SNRNP25, SNRPB2, SNRPC, SNRPD1, SNRPD2, SNRPD3, SNRPG, SNW1, SNX13, SNX14, SNX21, SNX3, SNX30, SON, SORD, SORL1, SOX5, SPA17, SPAG9, SPC24, SPCS1, SPCS3, SPDYA, SPOPL, SPRTN, SPRYD7, SPTBN4, SREK1IP1, SRGN, SRI, SRP19, SRPK2, SRPX2, SRSF10, SRSF5, SS18L2, SSB, SSBP2, SSH2, SSR3, SSR4, STAG1, STAG2, STAM2, STAMBP, STARD10, STK38L, STMN1, STMP1, STPG4, STS, STX7, STXBP5, SUB1, SUCO, SUDS3, SULF2, SULT2B1, SUMO1, SUMO2, SUPT3H, SUSD1, SUV39H2, SUZ12, SVBP, SVIL, SVOPL, SWI5, SYCP3, SYF2, SYNC, SYNRG, SYPL1, TAF10, TAF15, TAF2, TAF5, TASP1, TAX1BP1, TBC1D4, TBC1D5, TBC1D8B, TBCA, TBCB, TBCCD1, TCEA1, TCF12, TCF7L2, TDG, TEC, TEKTIP1, TENT4B, TET1, TEX10, TEX14, TEX30, TEX9, TFAM, TFDP2, TFRC, TGFB1, THAP12, THAP5, THOC7, THSD4, THSD8, TIMM10, TIMM8B, TIMM9, TLK2, TLR9, TM2D1, TM2D3, TM4SF20, TMA16, TMA7, TMED5, TMEM120B, TMEM126A, TMEM134, TMEM135, TMEM14C, TMEM160, TMEM163, TMEM167A, TMEM167B, TMEM168, TMEM183A, TMEM219, TMEM220, TMEM223, TMEM247, TMEM267, TMEM38B, TMEM39B, TMEM41B, TMEM45B, TMEM50A, TMEM60, TMEM79, TMEM87B, TMPRSS12, TMSB10, TNFAIP3, TNFSF8, TNKS, TNKS2, TNPO1, TOB2, TOGARAM1, TOMM20, TOMM5, TOMM6, TOP2A, TOP6BL, TOPBP1, TPK1, TPM3, TPPP3, TPRKB, TRA2B, TRABD2B, TRAPPC6A, TRAPPC6B, TRIM44, TRIM9, TRIP4, TRIQK, TRMT10C, TRMT11, TRMT112, TRNAU1AP, TRPC1, TRPM7, TRPS1, TRPT1, TSACC, TSEN15, TSG101, TSGA10, TSLIG1, TSPAN5, TSPEAR, TSPO, TSTD3P, TTC13, TTC14, TTC28, TTC32, TTC33, TTC39C, TTL, TTLL10, TTYH1, TTYH3, TUT4, TVP23B, TWSG1, TXK, TXNDC17, TXNL1, TXNL4A, TYROBP, U2AF1L4, U2SURP, UBA52, UBAC2, UBE2B, UBE2D2, UBE2K, UBE2L3, UBE2Q1, UBE2T, UBE3D, UBN1, UBR1, UBR3, UBXN2B, UBXN7, UEVLD, UFC1, UGCG, UHMK1, UNC5D, UPF2, UQCC2, UQCC6, UQCR10, UQCRH, UQCRQ, URGCP, URI1, USP1, USP15, USP16, USP3, USP49, USP6NL, UTP23, UTP6, UTRN, UVRAG, UXT, VAMP5, VAV3, VBP1, VEGFB, VEGFD, VKORC1, VKORC1L1, VMA21, VPS13A, VPS13C, VPS29, VPS35L, VPS54, VRK1, VTI1A, WASF2, WASHC3, WASHC4, WASHC5, WASL, WBP4, WDPCP, WDR20, WDR33, WDR43, WIF1, WLS, XIAP, XRN1, XTBD1, YAF2, YBEY, YBX1, YEATS2, YPEL3, YTHDF3, YY1, ZBTB1, ZBTB25, ZBTB35, ZC3H12B, ZC3H6, ZC3H8, ZCCHC10, ZDHHC1, ZDHHC14, ZDHHC20, ZDHHC23, ZEB1, ZEB2, ZFAND3, ZFAND5, ZFP36L2, ZFYVE16, ZFYVE9, ZMYM2, ZMYM4, ZNF280D, ZNF292, ZNF326, ZNF354C, ZNF362, ZNF367, ZNF385A, ZNF395, ZNF41, ZNF432, ZNF451, ZNF593, ZNF609, ZNF644, ZNF654, ZNF667, ZNF699, ZNF706, ZNF800, ZP3, ZPBP, ZSWIM5, ZSWIM6
Column: DataSheet_1.xlsx-B-cell_D7-Unnamed_7
Caption: and 39 at day 15 (14 upregulated and 25 downregulated) ( Figure 3A ; **Supplementary File 1**)  Click here for additional data file

Genes (14): BORCS6, C11orf68, C5AR1, CFP, CPT2, CTSW, F13A1, FCER1G, NKG7, RIC8A, TNFRSF1A, TRADD, TRIB2, TSR3
Column: DataSheet_1.xlsx-B-cell_D15-Unnamed_1
Caption: and 39 at day 15 (14 upregulated and 25 downregulated) ( Figure 3A ; **Supplementary File 1**)  Click here for additional data file

Genes (24): ATP5MC2, BRI3, C1orf105, C2orf76, CFAP99, CIMIP2A, CLDN7, CP, FANCL, GALNT7, GNAS, HAS3, HNRNPH3, KLF13, MANEAL, MIX23, NFIB, PLEKHB1, PPIH, PTK7, RPS12, SCAF4, TRPT1, WIF1
Column: DataSheet_1.xlsx-B-cell_D15-Unnamed_7
Caption: and 39 at day 15 (14 upregulated and 25 downregulated) ( Figure 3A ; **Supplementary File 1**)  Click here for additional data file

Genes (65): ABHD1, ADAR, AGRN, ATL3, B3GNT3, CDKN2AIP, CMPK2, DAXX, DHX58, DNAJC13, DYSF, EPSTI1, FCHSD2, FNDC3B, FOXS1, HERC5, IFI35, IFI44, IFI6, IFIH1, IFIT2, IFIT3, IFIT5, IL23A, IRF3, IRF9, ISG15, LGALS3BP, MORC3, MOV10, MX1, MX2, N4BP1, NAMPT, NCOA1, OAS2, PARP9, PDE12, PLSCR1, PNPT1, PTK2, REC8, RNASEL, RNF114, RNF213, RSAD2, RTP4, SAMD9, SP110, STAT1, STAT2, TBC1D1, TDRD7, TMEM106A, TNFSF13B, TRANK1, TRIM25, TRIM5, UBA7, UBE2L6, VCPIP1, XAF1, XPO1, XRN2, ZNFX1
Column: DataSheet_1.xlsx-CD4_D3-Unnamed_1
Caption: and 39 at day 15 (14 upregulated and 25 downregulated) ( Figure 3A ; **Supplementary File 1**)  Click here for additional data file

Genes (26): ACP1, BCL7C, C1QTNF1, CCDC167, CSKMT, DNAJC18, FXYD1, GNAS, GPX4, H2AZ2, HMGN5, ITGAE, MIOX, MOSPD3, PGP, RABAC1, RACK1, RPL11, RPL13, RPS4X, RPS8, SDF2L1, SIVA1, SLC16A11, SMDT1, TPK1
Column: DataSheet_1.xlsx-CD4_D3-Unnamed_7
Caption: and 39 at day 15 (14 upregulated and 25 downregulated) ( Figure 3A ; **Supplementary File 1**)  Click here for additional data file

Genes (1195): AARS1, ABCA6, ABCB10, ABCB6, ABCB8, ABCC10, ABCF1, ABCF3, ABHD16A, ABHD8, ABT1, ACD, ACOD1, ACOX3, ACP2, ACSF3, ACSL5, ACSS1, ACTR1B, ACTR5, ADAP1, ADAR, ADCY7, ADGRE5, ADISSP, ADO, ADPGK, ADRA1D, ADRM1, AEN, AFG2B, AFG3L2, AGRN, AHSA1, AIMP2, AIRIM, AK2, AKAP1, ALAS1, ALDH18A1, ALG12, ALG3, ALKBH4, ALKBH5, ALPL, AMFR, AMPD2, ANKMY2, ANKRD10, ANKRD52, ANXA4, AP2A2, AP2B1, AP2M1, AP3D1, AP4B1, AP5B1, AP5S1, APBA3, APEH, APMAP, ARAF, ARAP1, ARFGAP1, ARFGAP2, ARHGAP17, ARHGAP45, ARIH2, ARL11, ARL4C, ARMC6, ARMCX2, ASB6, ATAD1, ATAD3A, ATF6B, ATG101, ATG16L1, ATG16L2, ATG4D, ATL3, ATP6AP1, ATP8B2, ATRIP, AXIN1, AXL, B3GALT6, B3GNT2, B3GNT3, B4GALNT4, B4GALT3, B4GALT7, BAG2, BAG5, BAK1, BANP, BATF, BATF2, BAZ2A, BCAP31, BCKDK, BCL3, BICD2, BLOC1S4, BNIP3, BPI, BRD2, BRMS1, BTK, BTN2A1, BYSL, C11orf68, C19orf38, C19orf44, C1GALT1C1, C1orf74, C2CD2L, C6orf47, CABLES2, CACTIN, CALR, CANT1, CAPRIN1, CARD11, CARMIL2, CARS1, CARS2, CASC3, CASP7, CASP8, CC2D1B, CCAR2, CCDC22, CCDC51, CCDC71, CCDC86, CCDC97, CCL2, CCND3, CCR1, CCR7, CCRL2, CCT3, CCT5, CCT7, CD14, CD163, CD180, CD1E, CD274, CD36, CD40, CD79B, CD86, CDC34, CDC50B, CDIPT, CDK10, CDK9, CDKN2AIP, CDKN2D, CFP, CHAC1, CHCHD4, CHFR, CHORDC1, CHST12, CHTF8, CIITA, CISH, CLEC3B, CLEC4A, CLEC6A, CLK2, CLN3, CLN8, CLP1, CLPB, CLSTN1, CLUH, CMPK2, CMTR1, CMTR2, CMYA5, CNOT11, CNP, COASY, COG4, COG7, COLGALT1, COPB2, COPG1, COQ4, COQ9, COXFA4L3, CPSF1, CPT2, CRAT, CRELD1, CRELD2, CRNKL1, CSF1, CSF3R, CTC1, CTDP1, CTNNB1, CTPS1, CTSB, CTSC, CTSZ, CTU2, CUL4A, CYB561A3, CYBB, CYBC1, CYLD, CYTH4, CYTIP, DAGLB, DAPK1, DAPK3, DAXX, DCAF1, DDAH2, DDIT3, DDX23, DDX39B, DDX41, DDX51, DDX54, DDX56, DEAF1, DEDD2, DEF8, DENND2D, DENND5B, DENND6B, DFFB, DGCR2, DHCR7, DHODH, DHRS7B, DHX16, DHX30, DHX34, DHX38, DHX58, DHX8, DLGAP4, DLK2, DMAP1, DNAAF10, DNAAF5, DNAH12, DNAJA3, DNAJC11, DNAJC13, DNASE1L1, DNPEP, DOHH, DOLK, DPAGT1, DPF2, DPH1, DPH2, DPH7, DPP9, DRAM1, DRG2, DUS1L, DUSP7, DVL2, DYNC2I1, DYSF, E4F1, EARS2, EBP, ECSIT, EDC4, EEF1AKMT4, EEIG1, EFCAB14, EFNA1, EFNB1, EFTUD2, EGLN2, EHD3, EHD4, EHMT1, EID2, EIF2AK1, EIF2B4, EIF3C, EIF3D, EIF4G1, ELAC2, ELAVL1, ELL3, ELMO2, ELMO3, ELOVL1, ELP2, EMP1, EMSY, ENO3, ENSA, ENTPD6, EPS15L1, EPSTI1, ERAL1, ERAP2, ERCC2, ERGIC1, ESS2, EXOC3, EXTL3, F13A1, FADS1, FAM120B, FAM217B, FARSA, FASN, FASTKD4, FBXO22, FBXO46, FBXW9, FCGR3A, FCMR, FCRL1, FERMT3, FES, FGD2, FGD3, FGF13, FGR, FHIP1B, FKBP15, FKBP4, FLAD1, FLII, FLOT1, FOXS1, FPGS, FTCDNL1, FTSJ1, FTSJ3, FUBP1, FUZ, GALK1, GALNT6, GAPT, GARS1, GART, GATB, GATD1, GBA1, GCLC, GCLM, GDI1, GEMIN5, GEMIN7, GFER, GFOD2, GGA2, GIMAP2, GMPPB, GNA12, GNB1, GNB2, GNL1, GNS, GPANK1, GPAT4, GPATCH4, GPKOW, GPR137, GPR15, GPT2, GRAMD1A, GRAMD1C, GRB14, GRK6, GRN, GRPEL1, GRWD1, GSAP, GSDMD, GTF2E1, GTF2F1, GTF3C2, GTF3C5, GTPBP1, HACD3, HAX1, HCFC1, HCN3, HDAC4, HDAC5, HDGF, HDHD5, HDLBP, HERC5, HGH1, HIF1AN, HINFP, HIP1R, HK2, HK3, HLA-DOA, HMCES, HMGCR, HNMT, HNRNPF, HPS1, HPS6, HS3ST1, HSF1, HSP90AA1, HSP90AB1, HSPA1A, HSPA4, HSPA5, HSPA6, HSPA9, HSPB1, HSPBP1, HSPH1, HYAL2, HYOU1, ICAM1, IDO1, IER3, IFFO1, IFI30, IFI35, IFI44, IFI6, IFIH1, IFIT2, IFIT3, IFIT5, IFNAR2, IFRD2, IFT172, IL10, IL10RA, IL12RB1, IL1A, IL1RN, IL21R, IL23A, ILF2, ILF3, IMP4, IMPDH2, INTS3, INTS4, INTS5, IPO13, IPO4, IPO9, IRAK2, IRF1, IRF2, IRF3, IRF4, IRF5, IRF8, IRF9, IRS1, ISG15, ISG20L2, ITGAX, ITPKC, ITPRIP, ITPRIPL1, IWS1, JADE2, JAK3, JAKMIP1, JDP2, KAT2A, KAT5, KAT8, KCNK5, KCTD5, KEAP1, KHNYN, KIAA1549L, KIAA2013, KIF1C, KLHDC4, KLHL3, KPTN, KRI1, KYNU, L3MBTL2, LAG3, LAP3, LARS2, LAT2, LDB1, LDLR, LEF1, LETM1, LGALS3BP, LIG3, LLGL1, LMNB2, LMO2, LONP1, LPAR5, LPCAT1, LPIN2, LRP1, LRP10, LRRC41, LRRC59, LRRC61, LRRK1, LRSAM1, LRWD1, LTAP1, LYN, LYSMD2, LZTFL1, MAEA, MAFG, MAGIX, MAP2K3, MAP3K14, MAP4K1, MAP4K2, MAP7D1, MAPK1, MAPK12, MAPKAPK3, MARS1, MARS2, MCAT, MCL1, MCM3, MED16, MEN1, MEPCE, METTL1, METTL13, METTL25B, MFAP1, MFN2, MFSD12, MGA, MGAT1, MGAT4B, MID1IP1, MIDEAS, MIDN, MIER2, MITF, MKNK1, MLYCD, MMACHC, MMS19, MOGS, MON1A, MON1B, MORC2, MORF4L2, MORN4, MOV10, MPEG1, MPI, MPV17L2, MRI1, MRM1, MRPL28, MRTO4, MSR1, MSTO1, MTA2, MTFP1, MTG2, MTHFD1L, MTHFR, MTIF3, MTMR14, MTMR4, MTRR, MUS81, MVD, MX1, MX2, MYBBP1A, MYBPH, MYD88, MYO1G, NADK, NAGLU, NAGPA, NAIP, NAMPT, NAPA, NARS2, NAT10, NCF1, NCOA1, NCOA5, NDOR1, NEK4, NELFB, NEU1, NFE2, NFE2L1, NFE2L3, NFKB2, NFKBIE, NFYA, NHERF1, NLRC5, NMI, NOA1, NOC2L, NOC4L, NOL12, NOL6, NOLC1, NOP14, NOP9, NR1H2, NR2C2AP, NSUN2, NSUN5, NSUN6, NUBP2, NUDC, NUDCD3, NUDT17, NUGGC, NUMA1, NUP160, NUP188, NUP62, NUP88, NXF1, OAF, OAS2, OAT, OGFOD2, OGFR, OLR1, OPTN, ORAI1, OSM, OTUD5, P2RX4, P4HA2, P4HTM, PAAF1, PAF1, PARP9, PARS2, PCBP1, PCED1B, PCNX3, PCSK7, PCYT2, PDCD11, PDCD2, PDE12, PDE4A, PDE6B, PDIA3, PDIA4, PDXK, PELP1, PES1, PFKFB4, PGAM5, PGS1, PHB1, PHF1, PHGDH, PI4KB, PIAS4, PIGQ, PIGV, PIK3AP1, PIM2, PIM3, PIP4K2C, PIP4P1, PITPNM2, PITRM1, PLAUR, PLEK, PLEKHM2, PLIN2, PLOD1, PLOD3, PLPP7, PLSCR1, PMEPA1, PMPCA, PNPLA6, PNPLA7, POFUT2, POLD1, POLD2, POLL, POLR1A, POLR1B, POLR1C, POLR1G, POLR2E, POLR3A, POLR3C, POLR3E, POMGNT1, POMK, POR, PPA1, PPIF, PPIP5K1, PPM1G, PPP1R11, PPP2R5B, PPP5C, PPRC1, PRCC, PREB, PRICKLE3, PRKAB1, PRKCD, PRKD2, PRMT5, PRPF3, PRPF4, PRPF6, PRPF8, PRPSAP1, PRUNE1, PSKH1, PSMB10, PSMD2, PSMD3, PSMF1, PTBP1, PTCD2, PTCD3, PTGES2, PTK2, PTOV1, PTPA, PTPN6, PTPRJ, PUF60, PUS1, PUS7, PYCR1, PYGO2, QRICH1, QRICH2, QSOX2, QTRT1, RAB19, RAB1B, RAB20, RAB29, RAB8A, RAD52, RAF1, RANBP3, RANGAP1, RARA, RASA3, RASSF1, RAVER2, RBCK1, RBM14, RBM17, RBM19, RBM28, RBM42, RCC2, RCE1, REC8, RELA, RELB, RELT, RETREG2, RFX5, RGL1, RHBDF2, RHOH, RIC1, RIC8A, RIOX2, RIPK1, RNASE4, RNASEL, RNF114, RNF135, RNF149, RNF157, RNF19B, RNF20, RNF213, RNF25, RNF4, RNF40, RNF41, RNPEP, RPA2, RPAP1, RPP40, RPS6KA1, RPUSD3, RRN3, RRP1, RRP12, RRP7A, RRP9, RSAD2, RSPH3, RTP4, RUBCN, RUSF1, RUVBL1, RUVBL2, RXRB, S100A8, S1PR4, SAMD9, SAMHD1, SARM1, SARS1, SART1, SART3, SASH1, SBNO2, SCAMP3, SCAMP4, SCAP, SCARB1, SCCPDH, SCFD2, SCLY, SCO2, SCRN3, SCYL1, SDF4, SDHAF2, SDS, SEC24D, SEC31A, SEC61A1, SERPINA1, SERPINF2, SERPING1, SERTAD1, SESN2, SF3A1, SF3B3, SGPP1, SGTA, SH3BP2, SHC1, SHFL, SHMT2, SHQ1, SIDT2, SIGIRR, SIGMAR1, SKAP2, SLAMF7, SLC12A4, SLC12A7, SLC15A3, SLC16A3, SLC17A9, SLC1A5, SLC25A11, SLC25A19, SLC25A38, SLC27A4, SLC2A6, SLC2A8, SLC31A2, SLC35A2, SLC35B2, SLC35E2B, SLC35H1, SLC38A10, SLC39A1, SLC39A7, SLC3A2, SLC46A2, SLC46A3, SLC49A3, SLC4A2, SLC5A2, SLC5A6, SLC61A1, SLC66A2, SLC68A1, SLC6A9, SLC7A5, SLC8A1, SLX4, SMARCA4, SMARCAL1, SMARCB1, SMARCD2, SMG5, SMPD1, SMYD5, SNAP29, SNRNP200, SNRPA, SOCS2, SOCS3, SP1, SP110, SPART, SPATS2L, SPHK2, SPNS1, SPOP, SPOUT1, SPPL2B, SPRYD3, SPSB1, SPTLC2, SQOR, SQSTM1, SRF, SRP68, SRPRA, SRR, SRRD, SRRT, SRSF4, ST6GALNAC4, STARD3, STAT1, STAT2, STAT5A, STAT5B, STAT6, STK11, STK16, STK25, STN1, STOML1, STRADB, STRIP1, STRN4, STX11, STX4, STXBP1, SUPT5H, SUPT6H, SURF6, SYK, SYMPK, SYN3, SYNE3, SYNGR2, TADA3, TAF4B, TAF6, TAGAP, TAMM41, TAP1, TAP2, TAPBP, TARS1, TARS2, TASL, TBC1D1, TBC1D10B, TBC1D17, TBC1D2, TBC1D20, TBC1D8, TBCD, TBL2, TBL3, TCEAL1, TCF3, TCN1, TCOF1, TCP1, TDRD7, TEDC2, TELO2, TEPSIN, TERF2, TFEB, TGFBI, THAP11, THAP3, THEMIS2, THOC3, THOC5, THOC6, THOP1, THYN1, TICAM1, TIFA, TIMELESS, TIMM44, TINF2, TLR4, TLR8, TM9SF4, TMC6, TMC8, TMCO6, TMED1, TMEM101, TMEM106A, TMEM109, TMEM115, TMEM120A, TMEM129, TMEM140, TMEM150A, TMEM161A, TMEM185B, TMEM187, TMEM214, TMEM222, TMEM229B, TMEM259, TMEM268, TMEM42, TMEM94, TMUB2, TNFRSF1A, TNFRSF4, TNFSF13B, TNIP2, TOLLIP, TOMM34, TOMM40, TOMM40L, TOP3B, TPCN1, TPP1, TRADD, TRAF7, TRAFD1, TRANK1, TRAP1, TRAPPC11, TREX1, TRIB1, TRIB3, TRIM10, TRIM21, TRIM25, TRIM26, TRIM27, TRIM28, TRIM38, TRIM47, TRIM5, TRIT1, TRMT1, TRMT5, TRMT61A, TRPV2, TSC2, TSEN2, TSEN54, TSLIG3C, TSPAN17, TSR1, TSSC4, TTC4, TTC5, TTC9B, TTI1, TTLL12, TTLL4, TUBB3, TUBB4B, TUBG1, TUBG2, TUBGCP3, TULP3, TWNK, TYK2, UBA1, UBA7, UBALD1, UBALD2, UBAP1, UBAP2L, UBE2J2, UBE2L6, UBFD1, UBQLN1, UBQLN2, UBR4, UBTD1, UCKL1, UFSP1, ULK1, ULK3, UNC13D, UNC45A, UNC93B1, UPF1, UQCRC1, USP10, USP11, USP19, USP21, USP5, UTP25, UTP4, VAC14, VARS1, VARS2, VAV1, VCPIP1, VMP1, VPS11, VPS18, VPS52, WARS1, WDR18, WDR3, WDR4, WDR46, WDR73, WDR74, WDR75, WDR77, WDR81, WDR82, WDR91, WRAP53, WRNIP1, XAB2, XAF1, XBP1, XPNPEP1, XPO1, YARS1, YIF1A, YIPF2, YIPF3, YIPF5, YJU2, YWHAH, ZAP70, ZBTB17, ZBTB32, ZBTB40, ZBTB48, ZBTB5, ZBTB7B, ZBTB9, ZC3H12C, ZC3HC1, ZER1, ZFP36, ZFTRAF1, ZFYVE19, ZHX2, ZKSCAN7, ZNF146, ZNF16, ZNF202, ZNF227, ZNF239, ZNF274, ZNF276, ZNF318, ZNF331, ZNF384, ZNF623, ZNF646, ZNF672, ZNF691, ZNF7, ZNF79, ZNF827, ZNF862, ZNFX1, ZNRD2, ZSWIM1
Column: DataSheet_1.xlsx-CD4_D7-Unnamed_1
Caption: and 39 at day 15 (14 upregulated and 25 downregulated) ( Figure 3A ; **Supplementary File 1**)  Click here for additional data file

Paper: PMC10619675 (part 2 of 5)
